Source: Rummagene, which extracts columns of genes from supplementary tables. Genes are given as human symbols even where the study used another organism, and not in the table's order.

Genes (165): FGD2 FAM114A1 HS6ST1 ASIC1 ARHGAP4 NCAPG TTL SEMA4B MGAT3 C4orf50 TMEM91 CACTIN CDC42SE1 POTEI RPL28 FASTK PLEKHA7 RUNX1 PPP1R13B RGMA PTPN21 AEBP1 ADGRL2 ABCA2 SAFB ZNF341 ANKRD6 ATP2A2 JMJD7-PLA2G4B ANO8 FAAP100 TUBB6 LRTOMT HPSE2 MAP3K13 VWA5B1 ELL CARD19 FKBP10 ODF2L USP42 VPS51 CA4 PDLIM7 TNFRSF1A GCN1 THY1 FGD4 FLNA UBE3A ZDHHC14 SACK1F MATCAP1 AP2A1 PFAS TRAPPC3L DNAH3 NIBAN3 UQCR11 RNF212 BAIAP2 DLGAP2 RTL8A GRN H2AC11 CYTH3 PRPF40A TM2D3 HSPB6 IL17RE BCO2 RASA4B BCR STAT3 NPHP4 MEIOC GPR107 FOXN3 ERCC4 NFIX SRL RIMS3 MOGS CDH4 MYO5B TUBB8 OTP ZNF687 XRCC2 KAT2A HES6 CLTCL1 DMAC2L CDKAL1 MRPL4 IFT122 PKD2L1 QSOX1 QTGAL SHMT2 SLC27A1 RNFT1 SLC48A1 STK32B PSORS1C1 ZFYVE26 SCARF2 LGALS3 ANGEL1 FGF14 LONP1 DST SPEG PIDD1 KCNC3 CDHR1 NFASC MOK ZDHHC8 ABCC3 SNX11 THAP8 CCDC61 OLIG1 PLA2G4B FOXK1 ZHX3 MYO1G FAM89A PDZD7 CFAP54 CCDC127 EYA2 RNF31 FBXW8 SIPA1L3 SMPD4 MCAM TFE3 DUS3L ERAP1 DNAAF19 F2RL3 TMEM86A NSD2 CBX5 CIDEA NHLH2 KMT2C POU2F2 TGFBI RASA4 SSH3 CSAD SLC12A8 SLC25A29 STAP2 KCNH6 GOLGA7B MCF2L CPEB4 MAP3K3 GPAA1 ODAPH TBC1D1
Column: FSB2-38-0-s002.xlsx-Age_trf5019a_target_genes-Unnamed_2

Genes (91): CEP120 LMX1B LIMS3 ARMCX4 CELF2 ARHGAP32 JPH3 TRPM4 ADGRG5 LYRM4 CPT1C TMEM94 SHC2 VSTM2L CDK5R2 ORAI2 ANXA11 ARHGEF7 DAB2IP PEX26 EMID1 C19orf12 AGAP3 TBC1D26 MYLK2 SLC25A48 AMZ1 POM121 COTL1 EMD CAMK2N2 MAP3K3 PIANP SHANK3 NPRL3 UBE3B SH3TC1 ZNF282 STIM1 FAAP100 PFKFB3 TNRC18 MYO1G TRIM50 TMEM184A PAFAH1B2 BTBD9 RFTN1 PLEKHA4 GPR173 DIDO1 FADS2 ZNF286A TAS1R3 SDC3 FOXK1 NATD1 PGAP3 FCHSD1 HIC2 POM121C PRKRIP1 RBM28 TFCP2L1 DLX3 NSMF LRRC56 CACNA1I BET1L COX6A1 CAPN14 SLC29A4 MUC4 PWP2 CHRNB4 ZFPM1 ALS2CL DOT1L IL17REL EPS8L2 POLR1A FCAMR CCDC159 BORCS8 VSIG10L MTA3 DDX49 PTK7 PDXK ZNF76 KIAA0513
Column: FSB2-38-0-s002.xlsx-Age_trf5030c_target_genes-Unnamed_2

Genes (24): RASGEF1A MAN2B2 DTX4 EIF3G NRIP3 HOXB8 SPRN KCNH6 ADAMTS13 GLI2 NOTCH1 MST1R MGRN1 NR3C2 OC90 FAAP100 INKA2 VAT1L DISC1 CSRNP1 ZCCHC24 L3MBTL1 SPRYD3 C2orf68
Column: FSB2-38-0-s002.xlsx-Sar_tRF_5003c_targets-Unnamed_2

Genes (316): SLIT2 MEGF9 H4C3 PDCL ZRANB3 ACSL3 OAZ1 ADAMTS1 UMAD1 SSX2IP CBX5 MACF1 TSKU MTR PSMD1 TFAM NTN4 KHDC4 HIC2 NSD2 STIP1 SP1 CHORDC1 PRKCE RPP30 GPR137C SLC4A1AP NACA SAR1B FUS VANGL2 BAMBI ATF6B FNDC3B UTRN DLL3 MEX3C HDGF TGOLN2 RICTOR MAFG DRP2 GAN GLCE LDHB SLC11A2 ZNF507 SLC10A7 BTG1 PLCG1 NUP155 PELP1 CELF1 GGT7 OGFOD3 NDRG3 ARL1 COL5A1 CXCL2 STX16 MOB3A PQBP1 GPSM1 ZNF384 PTPN14 ZNF609 ARID1A TNKS AP3M1 SPEN NCBP2 CS RAD54L2 CSTF2T HIF1AN MTCL2 H4C5 WDR6 SPSB1 KCTD20 DBNDD1 DNAJB9 CYC1 IL16 FKBP5 ALKBH5 VWA8 STRN4 SEC14L1 PAPSS2 SETD1A CCAR2 ADARB1 RABL6 ATL2 PANK1 UBA52 SRRM2 KCTD15 IRF3 NSMCE3 RPS6KA5 LTAP1 CCDC71L GPRIN3 LRP12 GPC4 NKD1 SFXN4 ARGLU1 SNRPB TEX261 PANK3 CDK6 GNB1 TIMP2 GPRC5A XPO6 TMPPE SNRNP200 ASB1 AGO4 RIMOC1 CAPRIN1 DSG2 TMEM209 TUT4 ZNF607 SOX4 GFPT1 ZNF678 C2CD2 KMT2E LDLR IBA57 YTHDF1 PRELID3B TAF10 ICAM1 MARS2 CCNL1 NDUFAB1 ANKRD52 THBS1 GSK3B TXNIP PRR12 LENG8 COL1A2 APP BAZ2A SMARCC1 NSD1 POLD3 HRH3 C19orf67 ZBTB21 PKM NKX2-3 ZNF146 UBTD2 E2F1 AHNAK2 WASF2 GATC ELF2 RPL8 SUFU PLAG1 TNFAIP1 DCK PPP1R10 NCS1 LANCL1 SZRD1 CHD8 NUDT16 GOLPH3L GPR63 RFWD3 PMAIP1 PTPN6 COL4A6 WBP2 MID1IP1 CGNL1 RCOR1 PATL1 ZYG11A NF2 FAM222B GET4 RO60 ASH1L SAMD11 MAP2K2 COL4A5 RNF41 ABLIM1 LAMB1 ZNF134 GATA3 RAP2B SERTAD4 ZNF445 SLC1A5 CRIM1 ARHGDIA EPHB2 NUP153 VMA21 SLC60A2 METTL17 BTF3L4 GIGYF2 HMGXB4 PHIP TPP1 E2F3 NAA60 H3-3B ZFAND5 SASH1 TMEM64 CRKL RAI14 ADNP CCDC117 UGCG OAZ2 DPH5 DYNLL2 UBAP2L GABBR1 DEF8 SORL1 GRK5 ADM HCFC2 GRK2 NUFIP2 TUBB PALS2 OSTN MSL1 ACVR1B VASH1 TNRC6A TBX18 ZNF527 KLF3 GNAZ TCP11L2 H1-2 TBC1D13 HMCN1 PPP2CA KLF6 TMSB10 CDC50A NUP210 VWA3B AKAP1 SPOUT1 ZNF629 IER3 GLB1 HDAC1 ZNF436 ZFYVE16 CERCAM PSMB2 HYCC1 LONRF2 TRERF1 WNK1 PAFAH1B2 AMDHD2 IKBIP TRIAP1 SLC71A1 SOAT1 DTX3 TNFRSF10B SET KDM5A ELK4 MAP3K4 EDARADD MRPL4 ZFP36 ACTN4 GLS JARID2 ASPM KANSL3 EEF1D MRPS16 SPIN1 RNF39 MAPRE1 TCOF1 KREMEN1 MAZ ZNF107 ZNF709 PCBD1 CAMK1G WDR33 DFFA SQSTM1 MFHAS1 GGPS1 SERPINA1 CDK1 OLA1
Column: FSB2-38-0-s002.xlsx-Age_signature_predicted_targets-Supplementary_Table_S19_Age_associated_signature_sncRNA_predicted_gene_targets

Paper: PMC10952661
